Source: Rummagene, which extracts columns of genes from supplementary tables. Genes are given as human symbols even where the study used another organism, and not in the table's order.

Genes (9): ADH1B, AGT, ANKRD18A, CYP19A1, GTF2IRD2, LBP, ORM1, TICAM2, ZBED6
Column: main.nxml--Genes_symbol; mmc2.xlsx-DEG_treatment2_cntrl-genesymbol
Caption: downregulated in SAHA derived adipocytes. Top 20 significantly differentially expressed genes are shown in **table 5**  List of differentially expressed genes (Treatment 2 versus Treatment 1)MX2GPX3SLC15A3MX1CLDN1RSAD2CCL2XAGE1AASNSTAGLNDDIT4IFI6S100PPCK2ISG15F3CXCL1IFI27GTSF1EDN1

Genes (20): ASNS, CCL2, CLDN1, CXCL1, DDIT4, EDN1, F3, GPX3, GTSF1, IFI27, IFI6, ISG15, MX1, MX2, PCK2, RSAD2, S100P, SLC15A3, TAGLN, XAGE1A
Column: main.nxml--Genes_ymbol

Genes (1086): AAK1, AARS1, AARSD1, AASS, ABCA6, ABCA8, ABCB1, ABCC2, ABCC4, ABCG2, ABHD14B, ABHD2, ABHD3, ABHD4, ABRAXAS1, ABTB3, ACADS, ACAP3, ACBD4, ACCS, ACER3, ACKR3, ACOT13, ACSM3, ACSS1, ACTG2, ACTR1B, ACVRL1, ACY1, ADAM19, ADAM28, ADAMTS3, ADAMTS5, ADAMTS6, ADAMTS8, ADAMTSL4, ADCY8, ADGRA2, ADGRG1, ADGRG2, ADGRL4, ADH1B, ADH7, ADHFE1, ADM2, AEN, AGO2, AK5, AKAP17A, AKNA, AKR1A1, AKR1B10, AKR1B15, AKR1C1, AKR1C2, AKR1C3, ALDH1A2, ALDH1A3, ALDH1L2, ALDH3A1, ALPL, AMDHD2, AMIGO2, AMN1, ANG, ANK2, ANKRD1, ANKRD22, ANKZF1, AOX1, AP1M2, AP3B2, AP5M1, AP5Z1, APBB1IP, APLN, APLP1, APOL1, APOL2, APOL3, ARFGAP1, ARG2, ARHGAP20, ARHGAP23, ARL4D, ARMH4, ARSI, ASAP3, ASB6, ASNS, ASS1, ATAD3B, ATF3, ATF4, ATG10, ATG16L2, ATP13A3, ATP1A3, ATP1B1, ATP6V0B, ATP6V0D1, ATP8A1, ATP8B1, B9D1, BAMBI, BATF2, BBC3, BBS2, BCKDHA, BCKDHB, BCKDK, BCL2L2-PABPN1, BCLAF1P2, BCO2, BDH2, BDKRB1, BDNF, BEND4, BGN, BIRC3, BLOC1S2, BMAL2, BMP2, BNIP3, BRINP1, BST2, BTBD2, BTC, C12orf57, C1QTNF2, C1RL, C21orf91, C22orf39, C2CD2, C3orf52, C4BPB, C5, C6orf52, CA9, CABLES1, CABP4, CACHD1, CALCRL, CALHM6, CAMK2B, CAMTA2, CASTOR2, CCBE1, CCDC106, CCDC136, CCDC61, CCDC93, CCL2, CCL5, CCL8, CCN3, CCN4, CCNB2, CCND3, CCNE1, CCNE2, CCNG2, CCS, CD1D, CD226, CD2BP2, CD47, CD68, CDC25A, CDC25C, CDH11, CDH2, CDH6, CDKN3, CDRT4, CEBPD, CENPH, CEP170B, CES1, CFAP300, CFAP418, CHAC1, CHCHD10, CHI3L2, CHPF2, CHRNA5, CHST2, CLDN1, CLDN11, CLEC1A, CLSPN, CLUH, CMKLR2, CMPK2, CNTRL, COL12A1, COL18A1, COL22A1, COL3A1, COL8A1, COLEC10, COMP, COQ2, COQ8A, CORO2B, COX19, CPA4, CPAMD8, CPE, CPEB2, CPEB4, CPS1, CPT1A, CREB3L4, CRIM1, CRLF1, CROT, CSAG3, CTAG2, CTCFL, CTH, CTPS1, CTSS, CUTC, CXCL1, CXCL10, CXCL11, CXCL12, CXCL3, CXCL5, CXCL6, CXCL8, CYB5A, CYB5D2, CYLD, CYP19A1, CYP1B1, CYP2S1, CYYR1, DAZL, DCAF4L1, DCBLD2, DCP1B, DDI2, DDIT4, DDX60L, DENND2A, DEPDC4, DGAT2, DGCR8, DGKE, DGKG, DHRS12, DHX9, DKK1, DLX2, DLX4, DNAH8, DNAJA1, DNAJC2, DNPH1, DOCK11, DOCK8, DOK3, DRAM2, DSEL, DTWD1, DTX3L, DUS4L, DUSP5, E2F5, E2F7, ECI1, ECM2, EDN1, EEF1AKMT3, EFEMP1, EFNA3, EFNB2, EHF, EIF2AK2, EIF2D, EIF4EBP1, EIF4EBP3, EIF5, ELN, EML2, ENC1, ENOSF1, ENPP2, EPHA5, EPHX2, EPOR, EPRS1, EPSTI1, ERFE, ETV4, ETV6, ETV7, EVA1A, EVI2A, EXOG, EYA1, EYA3, F3, FABP6, FAHD2B, FAM107A, FAM111B, FAM124A, FAM13B, FAM149B1, FAM162A, FAM167A, FAM180A, FAM228B, FANCB, FAT4, FBLN5, FCGR2A, FERRY3, FGD4, FGF5, FGFR1, FHAD1, FHL2, FHOD3, FILIP1, FILIP1L, FITM2, FLRT2, FLRT3, FLVCR1, FNDC1, FNIP2, FOSL1, FOXF1, FSD1L, FSIP1, FST, FUT1, FUZ, FYN, FYTTD1, FZD1, FZD8, G0S2, GABARAPL1, GABRE, GABRQ, GALNT10, GALNT7, GARS1, GAS6, GATA6, GATAD2A, GBE1, GBGT1, GBP1, GBP3, GBP4, GCNA, GDAP1L1, GET1-SH3BGR, GET4, GFPT2, GFRA1, GGTA1, GJA1, GJB2, GLRX, GLS, GLUL, GMPR, GOSR2, GPAT2, GPATCH4, GPR39, GPR87, GPRC5A, GPRC5B, GPRIN1, GPT2, GPX3, GSTZ1, GTSF1, GUCA1B, GXYLT1, H2AC19, H2BC11, H2BC12, H2BC18, H2BC21, H2BC4, H2BC7, H2BC8, H3C10, H3C14, H3C15, H4C14, H4C15, H4C5, H4C8, HAS2, HAS3, HAUS4, HBEGF, HCLS1, HDAC6, HDDC3, HEG1, HELZ2, HERC5, HERC6, HES1, HHEX, HHIPL2, HIC2, HILPDA, HINT2, HIRIP3, HLA-B, HLA-DMB, HLA-F, HMCN1, HMGA2, HMGCL, HMGCS1, HNRNPA1L3, HOGA1, HOXB9, HPD, HR, HRCT1, HSD17B7, HSPB2, HSPE1-MOB4, HSPH1, HTATIP2, HUNK, HYKK, IAH1, ICAM1, ID2, IDH2, IDO1, IER3, IFI27, IFI30, IFI44L, IFI6, IFIH1, IFIT1, IFIT2, IFIT3, IFNB1, IFT172, IFT74, IGDCC4, IGF2, IGFBP3, IGFBP4, IGFBP5, IGFBP7, IGFLR1, IGFN1, IGIP, IGSF10, IL16, IL17RC, IL18, IL18BP, IL1R2, IL20RB, IL27RA, IL32, IL6, IL7R, INA, INHBE, INPP5B, INPP5D, IQGAP3, IRF1, IRF7, ISG15, ISG20, ITGA2, ITGB3, ITPKA, ITPR1, JMY, JPH2, KBTBD8, KCND3, KCNE3, KCNG1, KCNJ2, KCNJ8, KCNK9, KCNS3, KIAA0513, KIF21B, KITLG, KIZ, KLF15, KLF5, KLF6, KLF9, KLHDC2, KLHDC7A, KLHL21, KLHL25, KPNA4, KRT80, KRT81, KRTAP1-5, KRTAP20-2, KRTAP7-1, LANCL1, LAYN, LBH, LBP, LCOR, LDB2, LDLRAD3, LETMD1, LGALS12, LGALS9, LHPP, LIF, LONP1, LONRF1, LONRF2, LPAR3, LPCAT2, LRATD2, LRRC15, LRRC3, LSG1, LSP1, LTBP1, LUC7L, LXN, LY75-CD302, LYRM9, MAGEA1, MAGEA11, MAGEA2, MAGEA3, MAGEA4, MAGEA9B, MAGEC2, MAML3, MAOA, MAP1A, MAP2K5, MAP3K7CL, MAP3K8, MAP6D1, MAPK8IP2, MARS1, MASP1, MATN2, MCAM, MDGA1, MDK, MDP1, MED12, MEIOB, MET, METTL25B, MFAP4, MFSD12, MGMT, MGP, MICAL3, MINDY1, MISP3, MKLN1, MKNK2, MMD, MMP15, MMP16, MMP24, MMP28, MMP3, MMP7, MPI, MPZL2, MRO, MT-ATP8, MT-CO3, MT-ND1, MT-ND6, MT1X, MTAP, MTHFD2, MUCL1, MX1, MX2, MXI1, MYBPH, MYEOV, MYH11, MYH15, MYL9, MYLK, MYO15B, MYPN, NAA15, NAA16, NAMPT, NAT1, NAV3, NBL1, NCALD, NCEH1, NDRG1, NDRG2, NEDD9, NEFH, NEFL, NEFM, NEGR1, NEK10, NETO2, NEU1, NEXN, NFASC, NFAT5, NFIL3, NGFR, NIPA1, NIPSNAP1, NKD2, NKX3-1, NLRC5, NME1-NME2, NMRK1, NNMT, NOCT, NOMO3, NOP53, NPC1, NPHP1, NR1H3, NR4A3, NR6A1, NRG1, NRG4, NRP2, NRXN2, NSG1, NSMCE1, NT5E, NTN4, NUAK2, NUDT7, NUP37, NUPR1, NXPH4, NYNRIN, OAS1, OAS2, OAS3, OASL, OCA2, OCEL1, OLFM2, OLR1, OR51E2, ORM1, OSGEPL1, OSTM1, OTUD3, OTULINL, P2RX4, P2RX7, P3H2, PACSIN3, PAGE2B, PALLD, PALM, PALM2AKAP2, PAN2, PANK3, PANX1, PARP10, PARP12, PARP14, PARP9, PASD1, PBXIP1, PCBP3, PCDH7, PCDH9, PCDHB3, PCK1, PCK2, PCLO, PCOLCE, PDCD4, PDE10A, PDE1A, PDE3B, PDE5A, PDE7B, PDGFRB, PDGFRL, PECR, PFKFB4, PFN4, PHF21A, PHGDH, PHLDA1, PHLDA2, PHLPP2, PHYKPL, PID1, PIGV, PIP4K2C, PLAA, PLAAT1, PLAAT4, PLAC1, PLAU, PLCB4, PLCE1, PLIN2, PLK2, PLPP3, PLTP, PLXDC2, PLXNA4, PMAIP1, PMP22, PNMA5, PNMA6E, PNRC1, PODN, POLR3GL, POP1, POPDC3, POSTN, PPDPFL, PPL, PPM1E, PPM1L, PPM1M, PPOX, PPP1R13L, PPP1R3C, PPP2R3B, PRG4, PRIMPOL, PRLR, PSAT1, PSG1, PSG5, PSG9, PSPH, PTGER4, PTGFR, PTGIS, PTGR2, PTGS1, PTGS2, PTP4A3, PTPRF, PTPRH, PTPRK, PTRHD1, PXDC1, PYCR1, PYGL, RAB27B, RAB3B, RALGAPA2, RASAL2, RASEF, RASGRP3, RASL10B, RASL11A, RASL11B, RASL12, RBM15, RBM25, RBM43, RBPMS2, RCAN2, RDM1, REEP3, RELT, REV3L, RFTN2, RGCC, RGMA, RGS16, RIGI, RIMBP3, RIMBP3C, RIMS4, RINL, RNASE4, ROGDI, ROR1, RORC, RPL10A, RPL12, RPL22L1, RPL3, RPL4, RPLP0, RPS3, RPS3A, RPS6, RPUSD1, RPUSD3, RRAS, RRM2, RSAD2, RSPO2, RTP4, RXFP1, RXRG, S100P, SAMD9, SAMD9L, SAMHD1, SAMSN1, SARS1, SCG2, SCN3A, SCRN2, SDC1, SDHAF4, SDR42E1, SEC14L2, SEC61A2, SELENBP1, SELENOP, SEMA5A, SENP5, SEPTIN4, SERINC5, SERPINA3, SERPINB2, SESN2, SESN3, SFMBT1, SFRP4, SGCD, SGK1, SH2D5, SHF, SHISA3, SHMT2, SHROOM2, SIGLEC15, SIX5, SKIL, SLC12A2, SLC12A3, SLC15A3, SLC16A14, SLC16A2, SLC17A3, SLC1A7, SLC20A2, SLC25A6, SLC27A1, SLC27A5, SLC30A1, SLC35E2B, SLC36A1, SLC37A4, SLC38A7, SLC40A1, SLC43A1, SLC45A4, SLC47A2, SLC4A7, SLC6A17, SLC6A9, SLC7A2, SLC7A6, SLC7A7, SLC8A1, SLC9A9, SLIT2, SLITRK6, SLPI, SMAD7, SMIM14, SMIM19, SMURF2, SNAI2, SNED1, SNTB1, SOBP, SORBS2, SORT1, SOST, SOX9, SP110, SPACA9, SPAG8, SPG11, SPHK1, SPINK13, SPRING1, SPRY3, SPTBN5, SPTLC3, SPTSSA, SPX, SRFBP1, ST6GAL1, STAC2, STARD8, STAT1, STAT4, STEAP3, STIM2, STK16, STK32C, STK40, STON1, STON2, STOX1, STRIP2, STX3, SUMF2, SUSD2, SYCP2L, SYDE2, SYNDIG1L, SYNJ2, SYNM, SYNPO, SYT14, SYT16, SYTL2, SYTL3, TAF9, TAGLN, TAP1, TATDN3, TBX3, TCIM, TDP1, TDRKH, TERT, TEX22, TEX36, TFCP2L1, TFPI2, TFRC, TG, TGFB2, TGM2, THBS1, THBS3, TICAM2, TIGAR, TJP2, TKTL1, TLCD1, TLCD4, TLCD4-RWDD3, TLE2, TLN2, TLR4, TM4SF19, TMC6, TMCO6, TMED7-TICAM2, TMEM107, TMEM129, TMEM132A, TMEM140, TMEM154, TMEM170A, TMEM171, TMEM187, TMEM201, TMEM256, TMEM35B, TMEM37, TMEM45A, TMEM51, TMEM52B, TMEM80, TMEM94, TMOD2, TMT1A, TMTC1, TMTC4, TNFAIP3, TNFAIP6, TNFRSF10A, TNFRSF10D, TNFRSF11B, TNFRSF12A, TNFSF10, TNPO1, TNRC6B, TNS2, TNS3, TNXB, TOE1, TOX, TOX2, TP63, TP73, TPT1, TRAM1, TRAPPC14, TRAPPC6A, TREM1, TRIB3, TRIM22, TRIM34, TRIM45, TRIM9, TRPA1, TSC22D3, TSEN15, TSLIG3A, TSPAN18, TSPOAP1, TSPY4, TTLL1, TUBB2B, TULP4, TYMP, UAP1L1, UBASH3B, UCP2, UFSP2, UGT1A7, ULBP1, UNC5B, UPF1, URB2, USB1, USP18, USP31, USP40, USP46, UTP20, VEGFA, VEGFC, VLDLR, VMA12, VPS18, WASHC2A, WBP1, WDFY4, WDR54, WDSUB1, WFDC1, WHAMM, WNT11, WNT7B, WNT9A, WWC1, XAF1, XAGE1A, XDH, ZBED3, ZBTB25, ZHX2, ZNF280D, ZNF358, ZNF395, ZNF438, ZNF44, ZNF503, ZNF516, ZNF562, ZNF668, ZNF704, ZNF709, ZRANB3
Column: mmc2.xlsx-DEG_treatment1_cntrl-genesymbol
Caption: Supplementary data 2

Genes (928): AARD, AARS1, AASDH, AASS, ABCA6, ABCA8, ABCC2, ABCD1, ABHD14B, ABHD2, ABHD3, ABRAXAS1, ABTB3, ACACB, ACADS, ACBD4, ACER3, ACKR3, ACOT13, ACSM3, ACSS1, ACTG2, ACTR1B, ACVR2B, ACVRL1, ACY1, ADAM19, ADAMTS19, ADAMTS5, ADAMTS6, ADAMTS8, ADAMTSL4, ADD2, ADGRG1, ADGRG2, ADH1B, ADH7, ADM, ADM2, AGO4, AGRN, AGT, AKNA, AKR1B10, AKR1B15, AKR1C1, AKR1C2, AKR1C3, ALDH1A3, ALDH1L2, ALDH3A1, ALPL, AMDHD2, AMIGO2, AMN1, ANG, ANGPTL5, ANK2, ANKRD1, ANKRD18A, ANKRD22, ANKZF1, ANXA8L1, AOX1, AP1M2, APBB1IP, APOL1, APOL2, APOL3, ARFGAP1, ARG2, ARHGAP20, ARHGEF39, ARID3A, ARL10, ARL4D, ASNS, ASS1, ATAD3B, ATF3, ATF4, ATG10, ATG16L2, ATP10A, ATP1A3, ATP1B1, ATP6V0B, B9D1, BAG1, BAMBI, BATF2, BBS2, BCO2, BDKRB1, BEND4, BIRC3, BLOC1S2, BMP2, BMP7, BMPER, BRINP1, BRMS1, BST2, BTBD2, C1RL, C2, C22orf39, C3orf18, C3orf62, C5, CA9, CABLES1, CACHD1, CALCRL, CALHM5, CALHM6, CAMK2N1, CARD9, CARF, CASTOR2, CBR4, CBS, CCDC121, CCDC125, CCDC169, CCDC61, CCDC80, CCL2, CCL8, CCN3, CCN4, CCNB2, CCND1, CCNE1, CCNE2, CCNG2, CD1D, CD2BP2, CD47, CD68, CD74, CDC25A, CDC25C, CDH11, CDH2, CDH5, CDH6, CDK19, CDKN3, CDON, CDRT4, CEBPD, CENPH, CEP68, CEP70, CES1, CFAP300, CFAP418, CFH, CHAC1, CHN2, CHPF2, CHST2, CIT, CLDN1, CLDN11, CLDN7, CLEC1A, CLSPN, CMKLR2, CMPK2, CNTRL, COL12A1, COL18A1, COL22A1, COL8A1, COLEC10, COMP, COQ2, COQ8A, CORO2B, CPA4, CPAMD8, CPED1, CREB3L4, CRIM1, CRISPLD1, CRLF1, CSRNP3, CTAG2, CTCFL, CTH, CTSB, CTSS, CUTC, CXCL1, CXCL10, CXCL11, CXCL12, CXCL2, CXCL3, CXCL5, CXCL6, CXCL8, CXCR4, CYB5A, CYB5D2, CYP27B1, CYP4F22, DAZL, DCAF4L1, DCP1B, DDI2, DDIT4, DDX60L, DENND2A, DEPDC4, DGAT2, DGCR8, DGKE, DHRS12, DHX58, DKK1, DKK3, DLGAP1, DLX2, DNAH8, DNAJA1, DNAJB4, DNPH1, DOCK8, DOHH, DOK3, DRAM2, DSEL, DTWD1, DTX3L, DUS4L, DUSP5, DYNC2LI1, E2F5, E2F7, ECI1, ECM2, EDN1, EFEMP1, EFNA3, EFNB2, EHD1, EHF, EIF2AK2, EIF2D, EIF4EBP1, EIF4EBP3, EIF5, ENOSF1, EPHX2, EPOR, EPRS1, EPSTI1, ETV4, ETV7, EVA1A, EVI2A, EXOG, F3, FABP6, FAM107A, FAM111B, FAM13B, FAM162A, FAM167A, FAM180A, FAM86B1, FAP, FBLN5, FBXO16, FCGBP, FCGR2A, FGF5, FHL2, FHOD3, FILIP1, FILIP1L, FLRT3, FNDC1, FOSL1, FOXF1, FSIP1, FST, FUT1, FUZ, FZD8, G0S2, GABARAPL1, GABRE, GADD45A, GALM, GALNT10, GAN, GAS6, GATA6, GBE1, GBGT1, GBP1, GBP3, GBP4, GBP5, GCNA, GDPD1, GFPT2, GFRA1, GGTA1, GJA1, GLRX, GLUL, GNAL, GPR87, GPRC5A, GPRC5B, GPRIN1, GPSM2, GPT2, GPX3, GTF2IRD2, GTSF1, GXYLT1, H2AC19, H2BC11, H2BC12, H2BC18, H2BC21, H2BC4, H2BC7, H2BC8, H3C6, H4C14, H4C5, H4C8, HAS2, HAS3, HAUS4, HBEGF, HBP1, HCLS1, HDAC6, HDAC9, HDDC3, HEG1, HELZ2, HERC5, HERC6, HES1, HES4, HFE, HHEX, HHIPL2, HILPDA, HIRIP3, HLA-B, HLA-C, HLA-DMB, HLA-DPA1, HLA-E, HLA-F, HMGCL, HMMR, HNRNPA1L3, HSPB2, HSPB7, HSPE1-MOB4, HSPH1, HUNK, HYKK, IAH1, IBA57, ICAM1, IDO1, IER3, IFI27, IFI30, IFI6, IFIH1, IFIT1, IFIT2, IFIT3, IFNB1, IFT172, IFT74, IGF2, IGF2BP1, IGFBP7, IGFLR1, IGFN1, IGIP, IGSF23, IL16, IL18, IL18BP, IL1R2, IL20RB, IL21R, IL24, IL27RA, IL32, IL6, IL7R, INHBE, INPP5B, IQCJ-SCHIP1, IQGAP3, IRF1, IRF7, IRF9, ISG15, ISG20, ITGA2, ITGB3, ITPR1, JMY, JPH2, KBTBD3, KCND3, KCNE3, KCNF1, KCNG1, KCNH2, KCNJ2, KCNK9, KCNMB2, KCNS3, KDM7A, KIAA0930, KIF17, KIF20A, KIF21B, KITLG, KIZ, KLF12, KLF15, KLF9, KLHDC2, KLHL21, KRT81, KRTAP1-5, KRTAP20-2, KRTAP7-1, L1CAM, LANCL1, LAYN, LBH, LBP, LDLRAD3, LGALS9, LHX2, LIAS, LIF, LIMK1, LONP1, LONRF1, LONRF2, LPAR3, LRATD2, LRRC3, LRRC34, LRRIQ1, LRSAM1, LSG1, LSP1, LTBP2, LUC7L, LXN, LY75-CD302, LYRM9, LZTS1, MAGEA1, MAGEA11, MAGEA2, MAGEA3, MAGEA4, MAGEA9B, MAGEC2, MAML3, MAOA, MAP2K5, MAP3K7CL, MAP3K8, MAP6D1, MAPK8IP2, MARS1, MASP1, MBOAT1, MCAM, MDK, MDP1, MEIOB, METTL25B, METTL5, MFAP4, MFSD12, MFSD2A, MGP, MIPOL1, MKNK2, MMP14, MMP15, MMP16, MMP24, MMP28, MMP3, MPI, MPP7, MRO, MROH6, MSH5, MT-ATP6, MT-ATP8, MT-CO1, MT-CO3, MT-CYB, MT-ND1, MT-ND2, MT-ND3, MT-ND5, MT-ND6, MT1X, MTAP, MTARC1, MTHFD2, MUCL1, MX1, MX2, MXI1, MYD88, MYL9, MYLK, MYPN, NAA16, NAA40, NAA80, NABP1, NAMPT, NAV3, NBL1, NCEH1, NDRG2, NECTIN1, NEDD9, NEFH, NEFL, NEFM, NEGR1, NEK10, NEU1, NEXN, NFASC, NFE2L3, NFKBIE, NFKBIZ, NGFR, NIPA1, NIPSNAP1, NKD2, NLRC5, NNMT, NOCT, NPC1, NPHP1, NPNT, NR6A1, NRG4, NRROS, NRXN2, NSG1, NT5E, NTPCR, NUAK2, NUDT7, NUP37, NUPR1, OAS1, OAS2, OAS3, OASL, OCA2, OCEL1, OLR1, ONECUT2, OSGEPL1, OSTM1, P2RX7, P3H2, PAGE2B, PALM2AKAP2, PAN2, PANX1, PARP10, PARP12, PARP14, PARP9, PASD1, PASK, PCBP3, PCDH18, PCDH7, PCDH9, PCK2, PCLO, PCSK6, PDCD4, PDE1A, PDE3B, PDE7B, PDGFRB, PDK1, PDK2, PDZK1, PENK, PGM5, PHGDH, PHLDA1, PHLDA2, PIGG, PIP4K2C, PITPNC1, PLAAT1, PLAAT4, PLAC1, PLAU, PLB1, PLCE1, PLGRKT, PLIN2, PLK2, PLPP3, PMAIP1, PMP22, PMS2, PNMA5, PNMA6E, PODN, POLR3GL, POMK, POMT2, POSTN, PPIL6, PPL, PPM1E, PPM1L, PPM1M, PPOX, PPP1R15A, PRELP, PRIMPOL, PRLR, PSAT1, PSG1, PSG5, PSG9, PSPH, PTGER4, PTGFR, PTGIS, PTGR2, PTGS1, PTGS2, PTP4A3, PTPN18, PTPRF, PTPRH, PTPRK, PTTG1, PTX3, PXDC1, PYCR1, PYGL, QSOX1, RAB3B, RALGAPA2, RAPGEF4, RASEF, RASGRP3, RASL11A, RASL11B, RASSF2, RBM43, RBPMS2, RDM1, RELB, RELT, REV3L, RFTN2, RGCC, RIGI, RIMS4, RINL, ROGDI, RPL12, RPL22L1, RPL3, RPLP0, RPS29, RPS3, RPS3A, RPUSD1, RPUSD3, RRAGC, RRM2, RSAD2, RSPO2, RSPO3, RSRP1, RTP4, RUNDC3B, RXFP1, S100A9, S100P, SAA1, SAA2, SAMD9, SAMD9L, SAMHD1, SCG2, SCN3A, SCN9A, SCUBE3, SDC1, SDHAF4, SEC14L2, SEC61A2, SELENOP, SEMA6A, SENP8, SERPINA3, SESN1, SESN2, SESN3, SGK1, SH2D5, SH2D6, SHF, SHFL, SHISA3, SHMT2, SLC12A2, SLC12A3, SLC15A3, SLC16A14, SLC16A2, SLC17A1, SLC17A3, SLC22A4, SLC25A6, SLC27A5, SLC35E2B, SLC37A4, SLC38A7, SLC43A1, SLC45A4, SLC47A2, SLC67A2, SLC6A9, SLC7A2, SLIT2, SLIT3, SMIM14, SMIM19, SMURF2, SNAI2, SOCS3, SORBS2, SORT1, SOST, SP110, SPACA9, SPHK1, SPINK13, SPSB1, SPTSSA, SRSF2, SSH3, ST3GAL3, ST6GAL1, STAC2, STARD8, STAT1, STC2, STK16, STK32C, STK40, STON1, STOX1, STRIP2, STX3, STXBP2, SUSD2, SYCP2L, SYNM, SYNPO, SYT14, SYTL2, TAC3, TAF9, TAGLN, TAP1, TATDN3, TBC1D2, TBC1D31, TBX3, TCIM, TDP1, TDRKH, TELO2, TET1, TEX19, TEX36, TFAP2C, TFCP2L1, TFRC, TGFB2, TGM2, THBS1, THNSL1, TIGAR, TJP2, TKTL1, TLCD1, TLCD4, TLN2, TLR4, TM4SF19, TMCO6, TMEM107, TMEM132A, TMEM140, TMEM154, TMEM170A, TMEM187, TMEM201, TMEM222, TMEM231, TMEM254, TMEM256, TMEM35B, TMEM51, TMEM52B, TMEM80, TMEM92, TMT1A, TMTC1, TNFAIP3, TNFAIP6, TNFRSF10D, TNFRSF11B, TNFRSF12A, TNFSF10, TNS2, TNS3, TNXB, TOE1, TOP2A, TOX, TP63, TP73, TPT1, TRAM1, TRIB3, TRIM21, TRIM22, TRIM3, TRIM34, TRIM9, TRPA1, TSC22D3, TSEN15, TSPY4, TTLL1, TUBB2B, TYMP, UBA7, UBASH3B, UCP2, UFSP2, UGT1A7, UGT1A8, UHRF1, ULBP1, UNC5B, UPP1, UQCC2, USB1, USP18, USP40, VEGFC, VEPH1, VPS18, VSTM2L, WASHC2A, WDFY4, WDSUB1, WFDC1, WNT11, WNT7B, WNT9A, XAF1, XAGE1A, ZBED3, ZBTB20, ZBTB25, ZBTB43, ZC2HC1C, ZC3H6, ZDHHC11, ZHX2, ZMYM3, ZNF141, ZNF280D, ZNF395, ZNF469, ZNF503, ZNF516, ZNF559-ZNF177, ZNF578, ZNF668, ZNF703, ZNF704, ZRANB3, ZSWIM7
Column: mmc2.xlsx-DEG_treatment2_treatment1-genesymbol
Caption: Supplementary data 2

Paper: PMC8626271
